Gene lists read by software from the paper's tables and supplementary files (Rummagene). Names were converted to human gene symbols, whatever the organism studied; row order is not kept.

Genes (14): SLC2A2, NDUFV1, ATP5F1A, GAPDH, ACAT1, ATP2A1, SREBF1, UQCRC2, HSPA9, PACS2, SDHB, DGAT2, SLC2A4, HSPD1
Column: mmc1.docx-2-Primary_antibody

Genes (5): HSPA9, HSPD1, SLC2A4, SLC2A2, PACS2
Column: mmc1.docx-3-Primary_antibody

Paper: PMC12159938
